Paper: PMC6788510
Gene lists read by software from the paper's tables and supplementary files (Rummagene). Names were converted to human gene symbols, whatever the organism studied; row order is not kept.

Column: SC-010-C9SC02683E.nxml--Nucleus
Genes (5): C5, C2, C4A, C6, C3
